Paper: PMC11062206
Gene lists read by software from the paper's tables and supplementary files (Rummagene). Names were converted to human gene symbols, whatever the organism studied; row order is not kept.

Column: v1.xml--Unnamed_0
Genes (6): EGR1, BTG2, ABR, CD2, SH3BGRL3, NADK

Column: v1.xml-Table_2-Cancer_Gene_Name
Genes (7): TNFAIP2, SGCB, ZNF711, EGR2, ARID3A, DAPK1, ZNF516
